Paper: PMC4173756
Gene lists read by software from the paper's tables and supplementary files (Rummagene). Names were converted to human gene symbols, whatever the organism studied; row order is not kept.

Column: ijn-9-4449.nxml--Formula_number
Caption: of formulation variables on NC characteristics, and 16 formulae were prepared as shown in **Table 1**  Matrix design and NC characterizationAF1F2F3F4F5F6F7F8F9F10F11F12F13F14F15F16
Genes (10): F8, ATP5PF, F10, F2, F7, F5, F11, F9, F3, F12
